Paper: PMC6374416
Source: Rummagene, which extracts columns of genes from supplementary tables. Genes are given as human symbols even where the study used another organism, and not in the table's order.

Column: 41467_2019_8554_MOESM15_ESM.xlsx-Supplementary_Table_13-Supplementary_Data_13_Summary_of_the_mutation_categories_of_the_HAMPs_in_each_cancer_type; 41467_2019_8554_MOESM15_ESM.xlsx-Supplementary_Table_13-Unnamed_1; 41467_2019_8554_MOESM16_ESM.xlsx-Supplementary_Table_14-Supplementary_Data_14_Summary_of_the_mutation_types_of_the_HAMPs_in_each_cancer_type; 41467_2019_8554_MOESM16_ESM.xlsx-Supplementary_Table_14-Unnamed_1; 41467_2019_8554_MOESM22_ESM.xlsx-Supplementary_Table_20-Supplementary_Data_20_Summary_of_the_overall_recurrent_scores_of_the_HAMPs_across_common_cancer_types; and 25 more
Caption: numeric sum of M-scores estimated for each cancer type (Fig. 4c and Supplementary Data **12**)  Supplementary Data 13
Genes (73): ASH1L ATAD2 ATAD2B ATAT1 BAZ1A BAZ1B BAZ2A BAZ2B BPTF BRD1 BRD10 BRD2 BRD3 BRD4 BRD7 BRD8 BRD9 BRDT BRPF1 BRPF3 BRWD1 BRWD3 CECR2 CLOCK CREBBP ELP3 EP300 GTF3C4 HAT1 HDAC1 HDAC10 HDAC11 HDAC2 HDAC3 HDAC4 HDAC5 HDAC6 HDAC7 HDAC8 HDAC9 KAT2A KAT2B KAT5 KAT6A KAT6B KAT7 KAT8 KMT2A NCOA1 NCOA3 PBRM1 PHIP SIRT1 SIRT2 SIRT3 SIRT4 SIRT5 SIRT6 SIRT7 SMARCA2 SMARCA4 SP100 SP110 SP140 SP140L TAF1 TAF1L TRIM24 TRIM28 TRIM33 TRIM66 ZMYND11 ZMYND8

Column: 41467_2019_8554_MOESM19_ESM.xlsx-Supplementary_Table_17-Unnamed_3
Caption: than 65% of mutations in HAMPs were clonal mutations (Fig. 5e and Supplementary Data **16**)  Supplementary Data 17
Genes (24): ASH1L BAZ1A BAZ1B BAZ2A BRD2 BRD4 BRD7 BRD8 BRD9 BRDT BRWD1 BRWD3 CREBBP EP300 HDAC4 HDAC6 KAT6A KAT6B KAT7 PBRM1 PHIP SMARCA4 SP140 TAF1L

Column: 41467_2019_8554_MOESM9_ESM.xlsx-Supplementary_Table_7-Unnamed_3
Caption: in at least one cancer type (Fig. 2b, Supplementary Figure 2, and Supplementary Data **6**)  Supplementary Data 7
Genes (54): ASH1L ATAD2 ATAD2B ATAT1 BAZ1B BPTF BRD1 BRD10 BRD3 BRD4 BRD7 BRD8 BRD9 BRPF1 BRWD1 CECR2 CLOCK CREBBP ELP3 EP300 GTF3C4 HDAC10 HDAC11 HDAC2 HDAC3 HDAC4 HDAC5 HDAC7 HDAC9 KAT2A KAT2B KAT5 KAT6A KAT6B KAT8 KMT2A NCOA3 PBRM1 PHIP SIRT3 SIRT4 SIRT5 SIRT6 SIRT7 SMARCA2 SP100 SP110 SP140 SP140L TRIM24 TRIM28 TRIM33 ZMYND11 ZMYND8

Column: 41467_2019_8554_MOESM20_ESM.xlsx-Supplementary_Table_18-Unnamed_4
Caption: the HAT_KAT11, MOZ_SAS, BRD, and Hist_deacetyl domains of HAMPs (Fig. 5l–n and Supplementary Data **17**)  Supplementary Data 18
Genes (145): ADK AFDN AFF3 AGAP1 ARHGEF17 ASH1L ATAD2 ATAD2B BAP1 BAZ1A BAZ1B BAZ2A BAZ2B BCAS3 BCL2L13 BGN BORCS5 BPTF BRAF BRD1 BRD10 BRD4 BRD9 BRPF3 BRWD1 BRWD3 BSDC1 C8orf76 CALR CC2D1A CDKAL1 CENPO CHD7 CLK2 CLOCK CPD CREBBP CYRIB DGKD DIP2C DUSP7 DYRK1A EEF2 ELMO1 EP300 EPS15L1 ERCC6L2 FBXL20 GATAD2B GRAP2 GRK3 HAT1 HDAC1 HDAC10 HDAC11 HDAC2 HDAC4 HDAC5 HDAC7 HDAC8 HDAC9 HMBOX1 HNRNPL ITGA6 ITGB5 KAT2A KAT6A KAT6B KAT7 KCTD20 KMT2A LDLR MACF1 METAP1D MICALL2 MMD MSI2 MTF2 MTUS2 NCOA1 NCOA3 NISCH NME7 NOTCH3 NSUN5 NTAQ1 OCEL1 OLFM2 OSTF1 PBRM1 PDSS2 PER2 PGS1 PHIP PLD3 PPP3CA PRUNE2 PTPRT PVR RAB10 RAB17 RAD51B RFX3 RIMKLB ROCK2 RPAP3 SAMD8 SHC1 SIRT1 SIRT5 SIRT6 SIRT7 SLC16A14 SLC1A1 SLC25A42 SMARCA2 SMARCA4 SP100 SP140L SPON1 SYCP2 TAF1 TCF12 TIMELESS TNRC18 TNRC6B TRAP1 TRAPPC10 TRIM24 TRIM28 TRIM33 TRIP12 TTC28 TTC3 USP7 VAV2 VTI1A WDSUB1 YPEL2 ZBTB5 ZHX1 ZMAT4 ZMYND11 ZMYND8 ZNF253

Column: 41467_2019_8554_MOESM20_ESM.xlsx-Supplementary_Table_18-Unnamed_5
Caption: the HAT_KAT11, MOZ_SAS, BRD, and Hist_deacetyl domains of HAMPs (Fig. 5l–n and Supplementary Data **17**)  Supplementary Data 18
Genes (290): ABCA10 ABCC3 ABCG1 ACSS3 ACVR1B ADAM2 ADCY9 ADK AFDN AIM2 AKAP8L ALK APOL5 ARHGAP26 ARHGEF2 ASH1L ATAD2 ATG10 ATP5MG AXIN2 BAZ1A BAZ1B BAZ2A BAZ2B BCAR3 BCAS3 BCL7B BCOR BEND2 BIN2 BPTF BRAF BRAT1 BRD1 BRD10 BRD2 BRD3 BRD4 BRD7 BRDT BRPF3 BRWD1 C19orf38 C1orf105 C1orf87 C8orf34 CACNA2D3 CARM1 CASKIN1 CBFB CCDC172 CCDC40 CCDC57 CD86 CDH18 CECR2 CELF2 CELF5 CEP72 CERS4 CMTM7 COL24A1 COL2A1 CORO7 CREB3L3 CREBBP CSDE1 CSMD1 CSMD2 CSN2 CYBRD1 DDX4 DMRT1 DNAJC12 DNM2 DOCK6 DUSP15 DYRK1A EDEM3 EIF3I ELL ELP3 EP300 EPPIN-WFDC6 ERBB4 EXOC6B EYA2 F10 FAM117A FAM178B FAM78B FBLN1 FBXW12 FTO FYN GATAD2B GET1 GGT7 GIGYF2 GLT8D1 GLYR1 GOLGB1 GON4L GOT1L1 GPAT4 GPATCH4 GTF3C4 GTPBP1 HAT1 HAUS8 HCN1 HDAC1 HDAC10 HDAC4 HDAC5 HDAC7 HDAC9 HLA-DMA HMGN3 HUNK ICAM1 IFT140 IGF2BP1 IGHMBP2 IGSF11 IKBKB INSRR IPO5 IQGAP3 IRAK4 ITGB1BP2 ITGB6 ITSN2 KANSL1 KAT6A KAT6B KAT7 KCTD20 KDM4B KHDRBS3 KLK4 KMT2A KPNA6 KYNU LCA5L LINGO2 LPIN1 LRCH2 LRP12 LRRC42 LUC7L LYZL1 MAPK12 MCHR1 MLC1 MLLT10 MLLT3 MLLT6 MLXIPL MN1 MORN5 MSR1 MYO18A MYO6 NAA60 NACA NALF1 NCOA1 NCOA3 NEK4 NKX2-1 NMU NOL11 NSL1 NTAQ1 NTRK2 NUBP1 NXPE2 PADI1 PAICS PATJ PBRM1 PCDH15 PDE11A PDE6D PDGFRA PEPD PHACTR1 PHF20 PHF21A PHIP PHKA1 PIP4K2B PITPNB PITPNC1 PLA2R1 PLXDC1 PODXL POMZP3 PPL PRIM1 PRSS33 PSD2 PTPRT RAB11FIP1 RAD17 RAD51B RANBP3 RAPGEF4 RBX1 RC3H1 RET RGS7 RGS9 RIT1 RNF115 RNF216 RNF43 RTKN2 RTN4RL1 SATB2 SELL SERINC2 SGK2 SH3BP5L SHC1 SIRT1 SIRT2 SIRT3 SIRT6 SIRT7 SLC13A2 SLC22A10 SLC28A3 SLC38A11 SLC44A2 SMARCA2 SMARCA4 SMC1A SNX10 SNX18 SORBS2 SP110 SP140 SP140L SPRR2G SRD5A3 SRGAP1 SRRM2 STARD3 STARD9 STAT5B STIMATE-MUSTN1 STK39 SULF2 SVOPL TEDC2 TERT TFE3 THAP4 TKT TNRC6B TRAPPC9 TRDN TRIM24 TTC28 TTYH2 UBQLN4 UBXN2A UGT2A3 ULK4 UNC119B UPB1 VDAC3 VDR VPS13B VSTM2B WDR4 WRAP53 XPNPEP3 ZBTB45 ZC3H15 ZC4H2 ZDHHC7 ZFAND3 ZMYND11 ZMYND8 ZNF500 ZNF687 ZP3
